Paper: PMC4359252
Source: Rummagene, which extracts columns of genes from supplementary tables. Genes are given as human symbols even where the study used another organism, and not in the table's order.

Column: oncotarget-06-746-s003.xlsx-Feuil1-Gene_Symbol
Caption: = 1.30 μM appear in a relatively homogeneous group of tumors whereas the other 1**2**
Genes (246): TBX15, PLEKHG7, SHROOM3, ARL14, KIF13B, MST1R, KBTBD12, IL1R2, VNN2, CLDN18, CADPS2, KBTBD11, SULT1E1, ELOVL4, L3MBTL3, PLBD1, TMEM140, PARM1, HNF1B, CHRFAM7A, AKAP19, TENT5A, RTP4, DMXL2, OLFM2, GPD1, TMT1A, GATA6, TMEM47, PTH2R, MRAP2, MUC5AC, SARAF, MAP9, ASAH1, SPATA18, CLDN23, PRKACB, H1-0, SLC7A9, HYAL4, PAX9, TMEM176B, PTPN4, TOX3, CLDN16, RASGRP3, FDFT1, HEPH, SH2D4A, GATM, CYP2C19, PLS1, CXCL3, NAT1, RNF148, NPNT, ALDH6A1, TFF1, SIAE, ALPK1, NUDT7, SLC2A2, KPNA7, LRRC66, CYSTM1, NR1H3, M1AP, CXCL6, CDHR2, LDOC1, CDX2, AGMO, GPA33, PDK4, SMO, BCL2L14, PLA2G10, KMT2C, PRG2, KCNT2, ARHGEF9, PRAG1, CYP2C9, LDHD, TMT1B, CSRNP3, COL10A1, SLAMF6, DOK4, WIPF3, CTSE, SDCBP2, SLC12A7, ZNF652, SELENBP1, TMTC1, HLA-DRB3, EPS8L3, KDELR3, FNIP2, DMTN, RND1, LMO4, BLNK, SLFN13, PIP5K1B, TM4SF4, CREB3L1, TFF2, SLC39A5, NHERF4, CALML4, BTC, ATXN7L3B, SELENOP, CPQ, SGK2, SSTR1, CAT, MUC3A, PGPEP1, DEFB1, MTMR10, FBXO16, NAALADL2, HGD, ALDH2, RALGAPA2, HNF4A, LGALS4, CYBA, FGFR4, CAPN8, RASSF6, TSPAN2, MARVELD3, FAM13A, ACOXL, C6orf141, FSCN2, VNN1, BPNT1, PPFIBP2, GBP2, SMCO4, TDRD5, VSIG1, MFSD6L, MFHAS1, KCNE3, MICU3, FOLR1, TMEM37, NTS, PSD3, ENPP5, CATSPERB, TSPAN18, ITGB6, SERPINA4, UGT8, NRG4, TSPAN12, KALRN, STARD10, ERICH1, TREH, BAIAP2L2, IL18R1, CDHR5, MYO7A, FREM2, MACROD2, HSD17B11, PRKN, REG4, TSPAN8, B4GALNT3, ACY3, TXNDC11, NR0B2, RNF133, SEMA4G, GIPC2, USH1C, MPDZ, CYP2C18, PCK1, ARHGEF38, SERPINA3, SLC10A7, SLC45A3, MMP15, RGL3, CLINT1, C1orf115, ERLN, ANXA10, SOWAHA, MAPRE2, LAMTOR3, PTK2B, NR1I2, TM6SF2, EFNA5, GIMAP2, SH2D3A, RBPMS, HKDC1, MDFIC, ORMDL2, SERPINA5, GAL3ST1, MTUS1, SH3RF1, GDF15, PPM1H, C4orf33, SPINK1, CADM1, ZNF618, MOGAT3, ARHGAP26, TUSC3, FZD5, ANKS4B, COL22A1, ARSL, TSPAN15, EPS8, TCIM, RNF128, PLLP, GSR, FMO5, DDC, TMEM176A, EDN1, BTBD6, MAP3K13, ABI3BP, PLAAT2, GPRC5A, LGR4, CLRN3

Column: oncotarget-06-746-s002.xlsx-Feuil1-Gene_Symbol
Caption: PDAC form a relatively distant group of tumors as shown in Figure 2 and **Supplementary Tables 1**
Genes (321): MAD2L2, ANXA2R, CHST15, H2AZ2, CLIP4, RIOX1, SMYD5, TULP4, ZNF844, GEM, GINM1, PLEKHO2, MEAF6, TMEM160, DPH2, RALA, PCNX1, ZNF514, DFFA, PLEKHG5, NCOA5, SLC16A3, TRDMT1, MSH2, KATNA1, ATP6V1D, MKRN2, TDP1, CAVIN1, BOK, ZNF318, FKBP14, NOL9, STXBP1, ACER3, RRP36, MTRF1L, URB1, ERCC2, MGAT5B, GAS6, TRAPPC4, FLACC1, BACE1, SYNJ2, CACNB1, ATG2B, SNRNP40, POMT2, XTBD1, TNFRSF6B, PSMA6, SRM, RAD18, SH3TC2, GPN1, CDC5L, EPS15L1, SCRN1, SATB2, CFAP161, PPIL1, GLTP, NAB2, TTL, UACA, CCDC9B, TMEM158, EMP3, CD44, PELP1, HIF1A, ZNF473, C1QBP, PHF19, SNAPC1, IPO13, DAGLB, TMEM242, DHX33, EGFR, HRH1, MRPL33, SKP2, ETV4, MIMS2, HACL1, RRP1B, RWDD2B, PARP2, PDP1, CNTNAP1, EML6, GRK5, CPSF2, MRPS30, MAPKBP1, UTP11, MIS18A, SH3BP5, MORC3, OGDH, FRMD6, EPHB2, ARHGAP23, SLC22A4, PLEKHM2, MARK3, ACTN1, PKNOX1, L3HYPDH, ELAC2, RUVBL2, HTRA2, FXR2, PARD3, SMYD3, LRRK1, ASF1A, LZTS2, APBB3, ZNF584, EIF2B4, DUSP14, CDCA4, SPTBN2, EMC1, PORCN, BRMS1L, NCF2, PSMB7, CDC42EP3, BRD9, YKT6, MAP3K4, DDX24, RAE1, MIF4GD, IGFBP6, ATXN3, LSM5, NRP2, GPAM, LLGL1, DNLZ, NUAK2, ST3GAL4, WDR70, PRIM2, ARL4D, USP39, LTBP2, USP45, MAPKAPK3, TMED8, RAD1, ACAD8, TGM2, MTURN, MARVELD1, TGFBI, MUL1, SLC4A1AP, SEMA3F, RPL37, NUP188, KDM1A, SHQ1, CIZ1, TMEM132A, PPP1R15A, DEPDC7, RUNX2, ARHGEF19, EIF2S1, MT1X, EVA1C, NKIRAS1, HTRA1, SVIL, ATP5MJ, RGS19, RANGRF, MTMR12, PM20D2, HMGA2, TNC, GPSM2, LZIC, GOT1, RAB23, NOTCH1, PHF10, WDR4, ARRB2, CEP76, H2AC17, IRF2BPL, BDNF, ELMO2, UPP1, PITHD1, GON7, REPS1, WDFY2, PAQR7, SAE1, ZNF738, FAM120C, KIAA1586, ZNF614, TINF2, ELK3, CTPS1, MYBBP1A, SEH1L, PKP1, ECHDC1, ST6GALNAC6, PPT1, PNMA1, ALKBH1, PEX6, TRIM8, IFFO2, THAP10, RPA2, LTV1, MTCL2, CAD, HK1, OTULIN, MYBL1, ADARB1, TGFB1, XPO5, RBP1, ADRM1, PTPRE, RAB31, NUP43, PPP4R1, CD109, ELP5, STK17A, SF3A3, PSMG3, MFAP2, FASTKD3, RPE65, GRPR, BCAR3, PLP2, NIN, SLC41A1, CNST, CELSR3, SH3PXD2A, CCT4, BICD2, SLC31A2, FSCN1, HSP90AA1, ZNF185, TECPR2, PSMB6, MCFD2, CLMB, CCDC152, MTSS2, GTF3C5, CENPW, LPCAT2, SIX4, KLHL7, COA8, DNAL1, S100A3, CYB5D1, ZBTB35, GADD45B, CLCN6, NDP, PDLIM4, TMEM43, MFN2, TBC1D2, MTERF3, DVL2, ZNF594, GSDMC, AJUBA, ZSWIM7, TRAM2, AIMP2, SLC7A6, CEP57L1, VAMP5, GPR135, HOOK3, PNO1, TNFRSF25, SHPRH, STC1, PCNX4, PGD, ELOA, MXRA7, DOCK9, TM4SF19, UBE2S, CTNS, SMIM8, UBR7, SLC5A6, PSMD11, GPATCH11, ULBP3, ITPRIP, RANBP9, GNA15
